Paper: PMC11941971
Gene lists read by software from the paper's tables and supplementary files (Rummagene). Names were converted to human gene symbols, whatever the organism studied; row order is not kept.

Column: ijms-26-02383.nxml-Table_1-Kinases
Genes (15): RAF1 PTK2 INSR FLT1 RET MAPK14 PRKAG3 ROCK1 MAP2K6 MOS IPMK EIF2AK4 PRKCZ MAP3K12 MKNK1
